Paper: PMC8948659
Gene lists read by software from the paper's tables and supplementary files (Rummagene). Names were converted to human gene symbols, whatever the organism studied; row order is not kept.

Column: ADVS-9-2104491-s013.xlsx-Sheet1-Supplemental_Table_9_related_to_Figure_7_Differential_genes_highly_correlated_with_TP53_deletion_in_H929_cells_by_RNA-seq
Caption: Subsequently, we analyzed the differentially expressed genes (Table **S9**)  Supplemental Table 9  Click here for additional data file
Genes (1354): LY75, SLC37A1, SEC31B, ZCCHC14, ELOVL7, ASB13, MTREX, RIBC2, PHYH, FOXP2, PLEKHA7, GATM, GPR160, TMTC4, TRIP6, GTF2IRD1, FDXR, BRD9, AAMDC, CEP164, TMEM126A, TPST2, PRCP, CASP8AP2, NOTCH2NLA, ST8SIA4, CPNE5, FEZ1, IFI27, FUCA1, MT2A, RAB15, LOC102724428, TTC1, RAB6B, GLDC, CTSS, SLC35G1, FITM2, LYRM7, WDPCP, PRKAA1, TM7SF2, BCAS3, IRAK2, ING4, CILK1, HDIP1, ZMYND8, ICAM3, RGS3, FBXL7, AK6, GALNT4, ZMAT3, FOXC1, FCHO2, LCP2, AK4, S100A6, GADD45A, ME1, LRRC51, ITPRIP, CEP170B, ERC1, PTTG1, DNMT3B, PIK3R2, EVI2A, DUSP10, POLR3G, RHOD, HSD17B6, ABCB9, PELO, ZSCAN26, ETFB, ATAD2B, AMOTL1, RIOK2, TNFRSF21, TMEM250, KIF1B, ZNF528, ZNF611, FGFR3, MELTF, CYP2R1, ID2, KCNK12, CEND1, PTPN2, ZSCAN5A, ANKRD23, SHROOM1, GTF2H2C, RMND5B, NINJ2, TMEM141, IL4R, CLIC4, TSTD1, LHX2, RAB24, ANKDD1A, FURIN, SIK1, RDH13, QNG1, DSG2, SMAD6, PTPN12, COL27A1, CYFIP2, PLAGL1, TASL, TCEA2, PYGB, CKLF, SERPINE2, KLF2, ARHGAP10, SH3KBP1, SNX24, ICOSLG, RENBP, ITGA4, TUBB2B, PLCXD1, SHTN1, OBSCN, MUC1, CRIPT, EIF4G1, MYO1E, CNBD2, DGAT2, FAM234A, NEDD9, TNFAIP8, CNOT12, TMED7-TICAM2, ZNF555, RALGPS1, TCOF1, TRPM2, P2RY6, HMBOX1, HEYL, NEIL3, XAGE1A, SLC17A9, ZNF273, LAT, CTXN1, PHF7, RAD1, SLC9A9, KLHL36, PACSIN1, CLMN, TMEM41A, SLC37A3, RASA1, SLX1A, MPND, TIAM1, ANKRD44, ANO10, PELI3, CORO1A, FAM131C, FAM13B, L3MBTL1, ITGA6, PIDD1, GRN, H2AC20, PCOLCE2, GTF3C4, HSPB1, RTKN, SURF1, DLG3, A4GALT, C5orf22, GPRIN1, NRARP, CDK5, SSNA1, RASA4, FYCO1, CD276, ICAM1, BANP, EIF2AK4, ZFP36L1, MEF2C, ANAPC15, MAGEB2, ANKRD16, EED, ACADVL, SIPA1, NPHP3, MVB12A, SLC27A3, SLC44A1, SECTM1, EVC2, SPN, COCH, OSER1, ZNF92, FCMR, OCSTAMP, INPP5D, SUCO, CACNA2D1, HDAC3, BTNL9, PTGES3, MYO1C, SNX9, ZBTB42, C8orf88, PPP6R1, C11orf24, C18orf21, NECTIN2, HIVEP2, HEY1, ZNF461, RASGRP3, RGS12, TMEM97, TYMS, SPOP, ASB16, MOCS2, TAFA5, HCN3, ARK2N, NPL, LYL1, CAMK2G, PLCG2, LRRC23, ALDH5A1, MGAT4B, FOSB, CNPY4, BSCL2, STARD4, CENPQ, H2AC6, SPACA9, ERF, SHISA4, RAPGEF4, HSD17B4, VPS37C, NARS2, ZSWIM3, ID3, CELF2, ZNF587B, DENND2D, DYNLRB1, GSTM2, DDAH2, AGPAT2, SOD1, SUB1, RYK, TTC7A, ZNF91, ABCA3, SH2D2A, CD48, ZNF621, ZNF561, TMEM198, IER3, CARD11, ARRDC3, SFXN1, TMEM245, IGF2BP2, RRAGD, IFT74, NAP1L3, ZNF784, TGIF2, PPP4R3C, NAIP, ATAD3C, NXN, RND3, C9orf40, RPL13, LAPTM4A, NXPE3, DUSP14, AAK1, DIS3L, FBXO31, SERPINH1, LAPTM4B, FUZ, GGT1, ZNF780A, MIOS, ARHGAP44, H4C3, RHOC, INPP5E, LMNA, RARA, OTUD1, H4C8, NSUN2, TRIQK, CCDC28A, CNOT6L, LAMC1, FNDC3B, TP53, SWT1, H1-2, DLL3, JUP, LRRC37A3, STARD5, CFAP36, NUMA1, DNASE1L1, DEK, TBC1D1, STK10, CBX6, MX2, BASP1, BARD1, EPB41L3, AP1S2, SULF2, TNFRSF1A, TOR4A, MRFAP1, SLC2A5, ZRANB1, SPG7, PLEKHA2, ZSWIM6, B4GALT3, GINS2, GPI, KIF23, COXFA4L2, PTP4A3, ZNF768, ZFYVE9, SRA1, APH1B, ZFAT, SRCIN1, SLC25A45, SCRN1, ISYNA1, MGAT1, PIR, CCDC90B, C1R, SLCO3A1, HLX, TMEM242, LOC127814297, SLC35A4, PRR5L, MRPS30, RABL2A, TMT1A, AGO2, ADCY7, ACVR1, GALM, CYP2U1, ST3GAL6, ZNF514, CPVL, IL17RC, DUSP22, CCT5, RBM38, IK, MCF2L, TSPAN3, BICDL1, STN1, WDR55, PAPSS1, CEMP1, NUDCD3, NDUFAF5, WDR1, GLCCI1, NMI, PLXNA1, GCK, LAMTOR1, ARHGAP18, MOB3A, HELZ2, RNF141, ICA1, ZSCAN2, C12orf75, CMTM7, SPECC1, MARCHF9, PHLDA2, IFIT3, SVIL, KTI12, JAKMIP2, SPRR2A, BRD3, SMIM15, TARBP1, ACTR6, TFAP2C, BLTP3B, FCHSD2, NDST1, MRNIP, AJAP1, DCLRE1C, BCORL1, CREB3L4, MNMIP1, CCDC110, P2RY1, MYH9, CLK1, SLC12A6, LIPE, ATP6V0A1, IRF9, EVL, PI3, PPP6R3, RAB39B, PMP22, CA2, NDRG1, MYBL1, TBC1D30, SEMA3G, HMOX1, SLC12A4, TAF7, PLEKHA1, LYST, GNG7, FBXO41, SAT2, SARM1, H4C14, ATG10, TENM3, FAHD2B, TNRC6C, PKM, MAP3K5, BAMBI, PINK1, FABP6, PKIG, APOL2, PLAC1, IFT52, TCTN2, SCYL3, DEPDC5, MGAT3, ZNF219, ASPH, SCAMP5, KIAA0930, PIERCE1, VDAC1, C11orf71, GPX1, THEMIS2, BMF, CTSL, ACSF3, ERBIN, TTLL3, SOCS2, NELFB, MAGEA1, ITPRIPL1, AIM2, DDOST, RAB6A, CAMK1D, ATF3, EEF1AKMT3, RNF157, AK1, DHFR, SQSTM1, FAM107B, ANKRD11, ATP8A1, PPFIBP2, CCDC74A, MVD, CDKN2D, ZNF114, NCK2, IFI27L1, ERO1B, PITX1, CREM, PTP4A1, CXADR, BRD3OS, APRT, TMEM161B, ZCCHC9, SOX12, CKMT1B, ADAMTS14, CEMIP2, TOM1, MTMR12, RGL1, PTPRF, EVA1B, CTAG2, TGFB1, RAD50, ERN1, PTK2, CWC27, KLHDC2, PRKAR2B, ZNF703, P2RX5, UBLCP1, CCDC88B, CSNK1E, CSKMT, BEX4, SLC43A2, CYP20A1, IMMP2L, ASB2, TXNDC11, PEX10, GREB1, SHOC2, ANTXR2, MLC1, KIAA1755, SIPA1L2, CLPB, JADE3, PLXNB2, RNF166, KHDRBS3, PER1, RASA4B, UAP1L1, PPIC, GNAI1, BAG2, ABCA2, FBXO6, TSPYL4, UTRN, SLC43A1, RIMOC1, SURF4, ME3, PDLIM7, H2BC5, DGKD, WWC2, FAM169A, SLC16A14, SLC36A4, ATP11C, FICD, DNLZ, MAGEA6, CFD, RAC2, PRAG1, LRRC3, ZBTB8A, BEX2, NDUFS8, TMEM243, SRGAP2C, RPL7A, TFR2, PURA, PTPRU, ZC2HC1A, ACP6, OAS1, PDLIM3, SS18, ADAM19, NATD1, SLC31A2, ARHGDIB, SNAI3, LIN7B, KIF18A, MB, H2BC21, DKK1, WNT10B, EXTL2, PDLIM1, FAM171A1, SP110, RNF130, COL24A1, CEP128, HLA-F, COX4I1, ASTE1, ZNF24, CBL, CCDC163, CBLN1, LOC400499, INO80C, DHRS2, TRAPPC2L, WDR45, PHGDH, FOXO4, RABGGTB, OSCP1, PANK3, ADCK2, SLC43A3, MISP3, SPRED2, LDHD, FAF2, P2RY8, PLAAT4, HSPA1B, MEI1, ZSCAN30, SMOX, SHROOM3, SSBP2, SRP19, IDH1, SYNE3, WWC1, HOXC9, ATN1, PIK3CG, THAP12, CCR10, AHNAK, TSC1, EXD3, PLAGL2, CXCR3, ENC1, TPCN2, DYNLT1, GALNT11, ZNF587, CCL3L3, MZB1, PLAG1, PLEKHG4, SLC35F1, SNAPC5, ZNF341, EMSY, LTO1, JAG1, HBD, TMEM128, SRD5A1, CYTIP, AGTRAP, NET1, ZNF358, HARS1, FKBP9, DIAPH1, ITPKC, ANKRD33B, RNF144A, TDRD7, MTHFSD, SCYL2, DUSP16, DDX41, MPHOSPH6, NUAK1, SLPI, GTF2IRD2, NRG2, MAPK13, INAFM2, EDA2R, SLC35F5, IGSF8, ZDHHC7, ITGAL, SENP8, HSPA9, INTS4, ICAM5, DPYD, GTF3C5, TBC1D9, TMEM203, MAP1LC3B, HS3ST3A1, PRELID1, ANXA2R, C1orf53, MAF, PLEKHM3, TAF1C, UGCG, LAT2, CRK, JMJD8, GABBR1, HMGXB3, NUGGC, ZBTB47, HIP1, RHBDD2, DIMT1, AUTS2, BCL7A, CERS4, SUSD3, SELENOK, POPDC1, RPS3, PREPL, OASL, MCUB, CPEB1, H6PD, SPCS2, NUDT7, CDK19, PTPMT1, COMMD7, DENND1C, FCRL2, NPM1, BACE2, SLFN11, SEC16A, SOS1, COX20, RELL2, DZIP3, FADD, CAPS, C1orf21, RAB11FIP2, CENPS-CORT, CCNG1, C3orf52, APOBEC3D, MED7, PRDM5, CNN2, POLD3, SLC27A1, GIMAP2, SPTBN2, FERMT3, CERK, CRIM1, KCNS3, ZNF496, RAD52, HIVEP1, SNCA, GPAT3, MT1E, KIAA1671, WDR36, TFEB, SPATA2L, ZNF100, NECTIN1, MRPL48, PHKA1, SEPTIN1, KCTD21, TRAF2, F2R, STON2, CENPK, ZDHHC11, CYB5R4, SLC12A5, ACAP1, C4B, ZNF250, S100A10, AGGF1, PLCD1, GTF2H2, EXOC3, MTCL2, PRSS2, CCR1, SNX18, TNFRSF10B, PIEZO1, SLC7A5, ULK3, LRP5, CSF2RB, SLC8B1, TUBB4A, ZPR1, SERPINB8, ACSS1, CBS, NDNF, PRR15, BBS2, RNF145, TNK2, LILRB1, H4C12, BEX3, MTUS1, GNG10, NCS1, SLCO4C1, SLC9A1, NKX6-1, PRELID2, MAP3K20, C18orf32, CASP4, CD99, ZC3H18, ENO3, LACTB2, NUDT12, ZNF354B, SLC25A30, JUN, FBXW7, CDK14, RBM22, FLOT2, ATP7A, NPIPB6, NEIL1, DIP2C, BCL2L11, RNF103, ETV6, SLC25A29, BRPF3, SH2D4A, METRN, TXNDC16, TUFT1, YPEL3, STC2, TLE4, TSPO, FNBP1, CPQ, ZNF532, EMC8, TEX19, ISOC1, ZNF747, TGFBR3L, ORAI2, SERTAD1, CXXC5, ZNF77, ZFYVE21, ZNF764, SLC12A7, FAM50B, ANOS1, OCIAD2, DENND6B, RMND5A, HNRNPA1L2, UBASH3B, ROM1, CHST11, MSRA, ARSK, PIGB, NCALD, TUBB2A, BMP6, PEMT, GSS, CLCN4, PLCL2, PHLDA1, COL9A3, HS3ST3B1, TRPV2, KCNJ11, CD28, MMP15, PIAS2, ZNF682, P2RY10, NF1, TLNRD1, HES4, VAMP5, AMH, GTF2IRD2B, PDP2, PPP1R9A, RAPGEF5, SEL1L3, GALNT1, TMCO6, H2AC25, PKP2, ZNF780B, SLC12A2, ZNF468, MB21D2, ZBTB7B, NIPAL2, PRDM15, CAMK2D, MMP16, RHOQ, HID1, TPM4, ZNF362, POU2AF1, ZC4H2, OTUB2, NUDT4, CRTC3, GOLGA8B, IFNGR1, HAGHL, SLA, ACY3, PPP1R3D, ARHGAP9, ZNF184, BTN2A2, TMEM126B, RARS1, MX1, DENND4C, MOV10, SH3BGRL2, ETHE1, CASK, ZNF189, IFT172, HBP1, ZNF318, CYSRT1, FAR2, OTX1, ZNF12, TCN2, KLF6, RNASEL, CPTP, H2AC8, TGFBR2, E2F5, DYRK3, ANKH, MDM2, TSPAN7, SPDL1, FBXO2, DOCK6, CTTN, CETN2, APBA2, CYB5D2, LRRC8E, FNDC10, SMAGP, FES, ZNF567, SNX21, BEX5, RNF32, CDK10, GTF3C3, PPP3CA, OR2W3, TP53I11, SGTB, TLCD3A, PPP1R2, ABI1, GAMT, TNFRSF12A, CCDC125, ELK3, MAGED1, ARPC1A, ELOVL6, ABCA7, STMN3, TTF1, TMEM120B, PDGFB, GAB1, PLXNC1, PLSCR3, BAIAP2L1, DMXL2, SETD5, MEX3B, PAAF1, AGRN, ARL4C, XYLT1, EIF5A2, CD53, HSPA4L, VOPP1, IGFBP7, PARP11, SPRY1, FSTL5, NUDT8, MSL2, CMIP, DHRS7, CD3E, DCBLD1, JPH1, SGK1, FHIT, CACNA2D4, ACVR2B, MAP1B, FGGY, P3H4, ANKRD50, MINDY1, MAN1A1, CSK, DEPTOR, PPCDC, NFKBIZ, EVI2B, GALNS, CDK2AP1, SFXN2, PRPF40B, RPRD1A, MFAP3L, BAX, UBE3B, MTFR1L, NHERF2, LDLRAD2, TRAF3IP2, PLD4, KLHL29, MACROD1, MIB2, SLC12A8, ZNF526, NPDC1, SOX4, RAPGEF2, CTHRC1, CTDSP2, GPC4, ACTR3, STARD10, CPLANE2, CYRIA, COMMD3-BMI1, MED30, RNF121, DNASE2, ZC3H7A, RAB36, HDAC10, PICALM, SLC25A46, SKAP1, NSG2, IRX5, CLPTM1L, C4A, ERAP2, EXT1, B4GALT1, ZNF251, RGS14, MCTP2, ITGB5, ARID3A, DCP2, BCAS4, DET1, NBDY, MANEA, EGR1, USP35, POLH, EMID1, UCP2, ANTXR1, C1orf56, NDRG2, TANC1, TMEM8B, USP10, TMEM187, GLCE, TOM1L2, ADGRE2, WDR25, ITGA3, H2BC12, ANKRD12, ZNF83, PLEKHO2, TRAM1, CD68, CLCN2, POFUT4, JAKMIP1, MYO5A, PHAX, IGIP, DNAJB12, UVRAG, TCF25, RNF168, HAGH, MTCL1, IGLL5, ANAPC2, JSRP1, GSE1, MFGE8, JADE2, GDPD5, RRM2B, SEPHS2, INAVA, SEPTIN6, MAPRE2, SHLD3, FAM162A, HSPA8, GEMIN5, ARL5A, CTSB, MLXIP, NFIC, DTNA, ERAP1, SLC16A13, SPSB2, MASTL, VASP, TCEAL3, GGT7, CNFN, JAG2, EPB41L4B, SLC6A8, SLC37A2, RNF169, IQSEC3, CDKN1A, TOX2, ALDH6A1, DAPK1, C12orf57, SLAMF7, TOGARAM1, ZNF586, WDR41, HSD17B11, HOOK1, PRXL2A, SLC19A2, REEP5, MTHFS, ASAP3, KDM5B, NLN, PIK3R1, KCTD8, ICAM2, DHX40, B4GALNT4, USP2, SCNN1B, PLK2, P2RY11, NDUFV2, SORBS3, SIX5, SLC25A20, NOTCH2NLB, NAMPT, TSPAN4, INPP4A, TMEM87B, PGBD5, CCDC78, KIAA0513, UTP15, ZNF738, MARCKS, CTAG1A, DUSP4, STING1, CENPH, ZSCAN12, PPFIA1, PCGF2, TJP2, PLPP2, HBEGF, TYMP, WDR5, AMPD3, CHMP1A, PIM2, ACER3, DCC, APOBEC3H, MSRB2, SGO2, ARHGEF1, BLVRA, ATP6V1E2, SLC25A25, NREP, NDUFS6, ZNF766, S100A4, IFITM1, HERC3, RPS27L, MKRN1, TMEM167A, ABHD8, TSC22D3, SRFBP1, ARHGEF17, VAV3, RNF14, CIBAR1, TPBG, EDF1, ARID1B, COTL1, HES1, HIKESHI, GNG4, FGFR4, DDB2, ZNF275, LCAT, ADARB1, SGSM2, SLC7A2, GALNT10, EIF2AK3, MMP17, PLD2, C16orf95, QSOX2, STK38L, MGLL, EEF1A2, SEMA4D, SPATA33, DDIT3, TMEM116, MSANTD4, DDR2, FLNA, HIVEP3, RASSF5, MARCKSL1, TJP1, LDAF1, DPH6, DOK3, HCST, ZNF276, SBF2, SEPTIN9, HSPA4, BIN1, FRMD6, OTULIN, MAST1, ZFP36, QSOX1, KCTD3, MAN1B1, MEGF9, AVPI1, TMSB15A, TRIM41, DPYSL2, SLC2A9, ITM2C, YES1, HEXB, KCNC3, ARHGEF3, TMEM164, SFT2D2, CBY1, KCNQ5

Column: ADVS-9-2104491-s013.xlsx-Sheet1-Unnamed_2
Caption: Subsequently, we analyzed the differentially expressed genes (Table **S9**)  Supplemental Table 9  Click here for additional data file
Genes (1359): UBASH3B, HDIP1, CTSB, SLC43A3, CEP164, TMEM167A, LCP2, FAM50B, SERTAD1, MT1E, PLEKHA7, GTF3C4, NET1, APH1B, SLC7A5, AMOTL1, ABCA7, KHDRBS3, BACE2, MDM2, LRP5, TMEM203, MAF, SLC36A4, FEZ1, HARS1, RHOD, PPIC, SSBP2, POU2AF1, MYO1C, BAG2, ACVR2B, MYBL1, ID3, ACVR1, SLC27A1, H4C3, DUSP16, ZBTB7B, RIBC2, ST6GALNAC6, HEXB, ANKRD16, ICAM1, MGLL, DENND1C, COL24A1, ZBTB8A, SECTM1, MARCKS, SLC43A2, ZNF784, MARCKSL1, MMP15, MSRA, CBL, PINK1, SPECC1, ANAPC2, BASP1, STARD10, CTAG1A, MYO5A, MFAP3L, RNF169, KCNK12, FAM171A1, SHROOM1, ITM2C, BAX, MYH9, DNAJB12, H2BC21, BARD1, H2AC18, MSANTD4, PAPSS1, JPH1, PPP3CA, AK1, PHYH, ANAPC15, TNFAIP8, PTPRU, RIMOC1, ITPKC, H2AC19, NECTIN1, JAG2, UTRN, RPL7A, C5orf22, NCALD, RABGGTB, PRAG1, INPP5D, HLX, WWC1, PLD2, CNBD2, AMH, TTC7A, GCK, SLC35G1, FBXW7, RAB11FIP2, SLC12A7, DUSP14, ARHGEF17, C4B, DLL3, CERK, CSKMT, MLC1, VOPP1, RGL1, SHTN1, NPIPB6, ARHGDIB, ZNF189, NUGGC, MNMIP1, VAV3, BIN1, OSCP1, SLCO4C1, TBC1D1, RALGPS1, ZBTB42, EVI2B, MAN1A1, FNDC3B, SLA, TRAPPC2L, ANKRD11, DPH6, SEPTIN1, PACSIN1, TSPAN3, APOBEC3H, PKM, CCDC125, MOCS2, THEMIS2, TRAF3IP2, SUCO, ZDHHC7, HBEGF, NPDC1, MCTP2, ZNF496, RGS3, PTK2, CCDC163, HES1, FBXL7, ANKRD23, MRPS30, ACAP1, TYMP, JAG1, ZNF780A, NUDT8, LDLRAD2, CTAG2, ZNF532, B4GALT1, HSD17B6, CLIC4, HAGH, TMSB15A, SVIL, RAD50, NXN, BMP6, PPP1R9A, BLVRA, PPP1R3D, MT2A, TCN2, NCS1, HOXC9, RENBP, TNFRSF21, LRRC37A3, ACTR6, SNAPC5, WDR25, DPYD, MINDY1, FBXO41, CMTM7, NPL, INTS4, ZNF587B, PTTG1, AAMDC, DYNLRB1, RARS1, BEX2, FBXO6, HLA-F, ZNF747, TRPV2, MX2, DNMT3B, PHGDH, GLDC, PRR5L, SLC9A1, ELOVL6, PTGES3, TP53I11, FAM169A, SLAMF7, ZSWIM6, RHOQ, TUFT1, TMEM245, AVPI1, NAP1L3, PPP1R2, SOCS2, FRMD6, WDR5, ORAI2, ABCA3, TRAF2, GDPD5, DOK3, LRTOMT, MAN1B1, APOL2, CBX6, HDAC3, P3H4, ZNF341, ACTR3, HS3ST3B1, TYMS, CHN2, HES4, UGCG, LACTB2, SIK1, AIM2, SARM1, TOM1L2, KIF23, ACER3, CKLF, ZNF83, CERS4, FCHO2, ZCCHC9, FSTL5, C1orf56, TMED7-TICAM2, BEX5, KIF18A, PRXL2A, SLC17A9, NUDCD3, S100A4, DIMT1, BAMBI, MLXIP, PLAGL1, PRKAR2B, C1R, NATD1, ETV6, SLC12A4, INAFM2, OASL, IGLL5, HEYL, CYP2R1, USP35, IQSEC3, HIVEP3, ANTXR2, MKRN1, ASPH, CENPS-CORT, ZSCAN12, NMI, MAGEA6, TNRC6C, MCF2L, ARHGEF1, PDLIM1, PLCL2, SH3BGRL2, MX1, NEIL1, ASAP3, CEP128, GALM, SLC37A2, CASK, PMS2, SLC25A46, LIN7B, JUN, C8orf88, STMN3, PIERCE1, SH2D2A, DEPDC5, CLPB, PLEKHG4, TPST2, WDR45, ZNF526, TGFBR3L, NDUFS6, HIVEP1, GRN, EIF5A2, CCNG1, MACROD1, SHLD3, SPDL1, SPACA9, ABCB9, STK38L, PIAS2, PTPN12, EVL, CRIM1, DNLZ, PRELID2, H4C8, NAMPT, PHF7, TMEM41A, SLC25A29, DDOST, RABL2A, BTN2A2, ZNF461, CEND1, NLN, TRAM1, TXNDC11, CBY1, FADD, ABHD8, ACSS1, ADGRE2, MAGEA1, SULF2, FNDC10, UVRAG, PRKAA1, ANKRD44, CLK1, RRAGD, ZNF184, ISYNA1, KDM5B, INAVA, P2RY1, BBS2, MASTL, COMMD3-BMI1, SH2D4A, SMOX, MRNIP, CBLN1, CYSRT1, SLC35A4, SLC12A8, ARK2N, TIAM1, ZNF24, TNFRSF1A, H2AC25, RMND5A, TMEM250, DHRS7, CREB3L4, CYP20A1, FYCO1, TCOF1, PRDM15, PPP4R3C, OTULIN, ZNF768, ZMAT3, CNFN, VDAC1, SNX24, CREM, ERN1, ZPR1, RASSF5, OTUD1, SELENOK, SNAI3, NAIP, GREB1, KCNJ11, ZDHHC11, DOCK6, PMP22, ACSF3, ZNF276, IGFBP7, PTP4A3, CTDSP2, DIP2C, CD3E, LYL1, EIF2AK4, NRG2, SCNN1B, MSRB2, SOX4, OSER1, CCDC28A, RAB36, CXCR3, ST8SIA4, ZSWIM3, E2F5, FURIN, SLC7A2, TARBP1, ITGA4, CCDC74A, SWT1, MAP1LC3B, EMSY, MTCL2, CENPK, SHISA4, SQSTM1, BCL2L11, TMEM187, C3orf52, TMEM242, TFEB, IFNGR1, TPCN2, BSCL2, IL17RC, TJP2, AUTS2, MTUS1, RPRD1A, KCTD21, SMIM15, C16orf95, ERC1, TMEM126B, ZNF682, POLD3, SLC12A6, FOXC1, PTP4A1, PYGB, CAMK2D, AGGF1, TCEA2, ACADVL, MIOS, EMID1, TUBB4A, C9orf40, TMEM164, KIAA1671, FAM107B, TSPAN7, GIMAP2, GPC4, PLEKHA2, HBD, SLC44A1, CLPTM1L, HSPA9, ZC2HC1A, CD99, LAPTM4B, IFT172, CD68, SRFBP1, PLXNC1, FAM234A, QNG1, SPOP, P2RX5, MTFR1L, NDUFV2, BMF, DET1, ZNF514, PRCP, ZNF12, FERMT3, MAGED1, SPG7, DAPK1, BTNL9, TMTC4, SGK1, CCDC110, P2RY8, RBM22, GNG7, CA2, VASP, SIPA1, RNF130, SUSD3, ATAD2B, COXFA4L2, ZNF114, AGRN, JMJD8, FABP6, CENPQ, VPS37C, A4GALT, CNOT6L, DIS3L, NREP, TMEM198, PAAF1, KLF2, FGGY, JUP, TLCD3A, ASTE1, IFI27L1, MPND, SPATA33, PHKA1, TTF1, PIR, KIAA0930, NDUFS8, RELL2, ZSCAN26, DYRK3, TMEM97, SPRY1, SSNA1, RAPGEF5, AMPD3, RND3, XYLT1, PTPN2, BRD3, MAP3K20, PLPP2, NPHP3, ERO1B, NIPAL2, BRD3OS, SIPA1L2, PANK3, CCR1, ACP6, SLC25A30, SHOC2, TANC1, STC2, CEMIP2, MELTF, ST3GAL6, WWC2, ZNF528, LRRC8E, CPEB1, INO80C, ATP8A1, GGT1, SHROOM3, ANO10, GALNT10, DNASE1L1, MISP3, RPL13, PRSS2, CD28, IDH1, ANKRD50, PURA, DDR2, TMT1A, MANEA, TM7SF2, PKIG, SLC37A1, LMNA, RAC2, CRTC3, PLAAT4, FOXO4, DLG3, CAMK1D, EDA2R, EED, BEX3, STARD5, SGSM2, ZNF92, SLC19A2, FAF2, SNX21, ACY3, DHRS2, ITGA3, NBDY, GSS, FUZ, PDGFB, DPYSL2, ZNF561, CYTIP, CDK19, COMMD7, TSPYL4, LAT2, SEPHS2, PKP2, LILRB1, IFT74, EVA1B, SBF2, TRIP6, TGFB1, DTNA, DNASE2, EXTL2, GTF2IRD1, SLX1A, GTF2IRD2B, L3MBTL1, FKBP9, ADCK2, DENND4C, COX4I1, CXXC5, CELF2, PLAC1, SCYL3, TDRD7, C1orf21, NOTCH2NLB, POPDC1, ZNF275, GAMT, MB, CFD, ATP7A, ANTXR1, TCF25, GNG4, RARA, SLFN11, LRRC23, HSD17B4, MAGEB2, ICAM2, UBLCP1, PCGF2, OCSTAMP, PICALM, PPP6R3, TPBG, HBP1, NDST1, RYK, H4C14, ITGA6, TBC1D9, MTHFS, IRF9, HELZ2, ICA1, SEPTIN9, FOXP2, ADCY7, UBE3B, B4GALNT4, ID2, SEL1L3, ITGB5, TMEM8B, FCMR, KIAA0513, PIK3R2, IMMP2L, SLC12A2, BAIAP2L1, RBM27, MZB1, LHX2, NF1, IGSF8, RASA4, CETN2, ARHGAP10, PREPL, GTF2H2C, MTMR12, RAD52, H1-2, SETD5, C18orf32, H2AC20, SENP8, GOLGA8B, CACNA2D4, LAMTOR1, SORBS3, WDR1, CACNA2D1, ELOVL7, SFT2D2, ZNF273, CORO1A, MAST1, ATG10, HSPA1B, PRDM5, INPP4A, SLC25A20, RNF32, TMEM243, ZNF587, RNF121, CDKN1A, ISOC1, TBC1D30, LYRM7, FICD, NEIL3, PIEZO1, PELI3, ZNF586, S100A10, AHNAK, LIPE, ATP6V1E2, CLCN2, CYB5R4, TOM1, GALNS, KLHL29, QSOX2, NUDT7, ZNF738, MTCL1, HEY1, OAS1, SLPI, EPB41L3, SPSB2, NUAK1, CCDC88B, TCTN2, MED30, SURF4, GNAI1, SLC16A13, ZNF703, USP10, RNF157, PIDD1, STON2, CCDC90B, JAKMIP1, PGBD5, BRPF3, EPB41L4B, SKAP1, CPLANE2, ITPRIPL1, MEF2C, CPNE5, DUSP10, KCNC3, ARHGAP44, MARCHF9, CCL3L1, SMAGP, PIGB, KLHL36, SEMA4D, UTP15, CENPH, CTHRC1, CPTP, FAM162A, SH3KBP1, IFIT3, NPM1, ZNF91, CSK, MGAT4B, ZNF555, SRGAP2C, STN1, TP53, MTHFSD, B4GALT3, RNF141, CD48, STING1, NFIC, SPRED2, ALDH5A1, RNF14, SLC43A1, IER3, STK10, CNN2, RBM38, IL4R, RAD1, PLK2, MVB12A, TAF7, GGT7, FES, F2R, AK4, SS18, TOGARAM1, ANKRD12, CHMP1A, ZNF77, PRPF40B, TNFRSF10B, CEMP1, ARRDC3, ICOSLG, MRFAP1, DCLRE1C, HERC3, FDXR, SAT2, IFI27, IFT52, EVC2, MED7, BCORL1, HMOX1, ALDH6A1, CSF2RB, TUBB2B, ERAP2, HDAC10, TUBB2A, TNK2, DDB2, SPATA2L, KIF1B, MTREX, ERF, PTPMT1, ZFAT, DYNLT1, LRRC3, ZFP36, SOD1, GTF2H2, DENND2D, EVI2A, SCRN1, ZFP36L1, DUSP22, CAPS, NUDT12, HSD17B11, MRPL48, SLC2A9, ERBIN, ZFYVE9, EDF1, FAM131C, POLR3G, MSL2, CLCN4, RNF145, TMEM141, KIAA1755, DENND6B, RTKN, ERAP1, CYB5D2, SEC31B, EIF4G1, LAPTM4A, DGKD, PITX1, H2AC8, ZSCAN5A, RHBDD2, ATP11C, DZIP3, NKX6-1, ZNF251, IK, SRA1, YPEL3, FAR2, P2RY6, ABI1, WDR41, HID1, SRCIN1, COL9A3, EMC8, PTPRF, NUMA1, GNG10, DUSP4, PEMT, TMEM128, TRIQK, GINS2, SRP19, MAP1B, ME3, RIOK2, SNCA, HCN3, PEX10, LOC400499, TRPM2, CD276, NDRG1, REEP5, C12orf75, CSNK1E, MIB2, CRIPT, GSE1, ZNF621, DDAH2, SLC27A3, PPFIBP2, MYO1E, S100A6, SPTBN2, INPP5E, CDKN2D, SLC16A14, ANXA2R, TOR4A, H6PD, SURF1, CDK14, PLD4, PLEKHA1, RPS27L, ITPRIP, PLAG1, MAP3K5, TGIF2, TCEAL3, ATP6V0A1, C12orf57, EEF1AKMT3, GADD45A, PLSCR3, ANOS1, C11orf24, FBXO2, NEDD9, CCDC78, OR2W3, MAPRE2, ENO3, CASP8AP2, CLMN, SMAD6, SP110, P2RY10, KLHDC2, RAB6B, MPHOSPH6, HOOK1, DHFR, CIBAR1, PARP11, GPAT3, TLE4, COL27A1, MCUB, ANKDD1A, H2BC12, FITM2, ARID3A, PLCD1, LAT, CYP2U1, TAF1C, CTXN1, HMBOX1, ADAMTS14, TTC1, ITGAL, MVD, PDLIM3, ZNF766, FCHSD2, SLC2A5, GPI, SLC35F5, SCAMP5, ARHGEF3, APRT, ETFB, TASL, AK6, ARPC1A, CTTN, FLOT2, GAB1, SEMA3G, MEX3B, RNF166, ME1, LTO1, OTUB2, PLXNB2, NUDT4, SGTB, SLC25A45, GABBR1, SEC16A, SERPINH1, RNF168, BANP, ICAM3, PLCXD1, ZNF567, NOTCH2NLA, TLNRD1, AP1S2, MGAT3, CWC27, PPFIA1, TNFRSF12A, ARHGAP9, TMEM87B, NELFB, ATN1, AGTRAP, ATAD3C, SFXN2, WDR55, MOB3A, ZC3H18, GPRIN1, TSPO, ZNF219, TXNDC16, ZNF764, TMEM126A, PIK3CG, TSPAN4, ATF3, CMIP, GSTM2, CYFIP2, ARID1B, FGFR3, NFKBIZ, NSUN2, PIM2, SOX12, RRM2B, SERPINB8, ZC4H2, ZNF611, PDP2, SLC6A8, CDK10, RPS3, H4C12, KCNS3, FCRL2, TFR2, CHST11, CRK, SPRR2A, RAPGEF4, ARHGAP18, SLC37A3, HNRNPA1L2, EXD3, ZFYVE21, EGR1, FUCA1, VAMP5, ZBTB47, ADARB1, TMEM116, DIAPH1, PPP6R1, SERPINE2, ZCCHC14, MOV10, TSC1, NINJ2, MUC1, ARSK, ZNF358, EXOC3, RAPGEF2, BICDL1, RASA4B, FOSB, SEPTIN6, CXADR, PHLDA2, CYB561D2, LDAF1, CPQ, SLC31A2, CFAP36, RAB15, EXT1, FAHD2B, COTL1, PHLDA1, NCK2, COCH, GEMIN5, HSPB1, FGFR4, DEPTOR, TMCO6, ING4, NDRG2, IRAK2, PI3, ASB2, NXPE3, WDR36, ABCA2, COX20, PPCDC, NDNF, ZNF362, UAP1L1, BRD9, PER1, ZNF318, ASB13, RAB39B, ENC1, GLCE, FBXO31, SLC35F1, RAB24, RASGRP3, PELO, IGIP, ADAM19, TPM4, ZNF780B, FNBP1, POLH, SNX18, NECTIN2, HSPA4L, LDHD, JADE3, TEX19, ULK3, SUB1, JAKMIP2, C1orf53, HIVEP2, GLCCI1, SNX9, CCR10, TSTD1, HIP1, SRD5A1, ELK3, PHAX, QSOX1, BLTP3B, LY75, ZNF468, SCYL2, POFUT4, SFXN1, HMGXB3, DDIT3, SLC12A5, USP2, ZNF100, NHERF2, IGF2BP2, HSPA4, TENM3, CNOT12, TMEM120B, ARL4C, IRX5, SGO2, CNPY4, BEX4, ASB16, TFAP2C, ANKH, SLC25A25, WDPCP, METRN, H2BC5, DKK1, CTSL, SYNE3, TOX2, OTX1, LYST, DGAT2, AGO2, TGFBR2, HS3ST3A1, SLC9A9, GTF3C3, ZMYND8, RMND5B, RHOC, PDLIM7, SOS1, ETHE1, EEF1A2, CILK1, IFITM1, AAK1, OCIAD2, KTI12, NSG2, HAGHL, DCC, PLAGL2, ZRANB1, RNF144A, GPX1, CAMK2G, CCT5, DDX41, FAM13B, APOBEC3D, ANKRD33B, ICAM5, ZSCAN30, DCBLD1, UCP2, KCNQ5, TJP1, GPR160, SIX5, RGS14, MMP17, GATM, KCTD3, AJAP1, CTSS, SLCO3A1, OBSCN, NRARP, MB21D2, BCL7A, MMP16, GALNT1, RAB6A, TMEM161B, GTF2IRD2, TSC22D3, JSRP1, GALNT4, PLEKHM3, DMXL2, BCAS3, ZNF250, NDUFAF5, CKMT1B, WNT10B, THAP12, HCST, MEGF9, MAPK13, ARL5A, HSPA8, DEK, EIF2AK3, SPN, CD53, PLEKHO2, ZC3H7A, RGS12, TAFA5, ZNF354B, CDK2AP1, P2RY11, DCP2, MFGE8, FLNA, LAMC1, PRR15, SPCS2, C4A, RDH13, GALNT11, CPVL, RASA1, ZSCAN2, PIK3R1, CASP4, BCAS4, KLF6, YES1, RNASEL, SLC8B1, DSG2, CARD11, STARD4, HIKESHI, CBS, PLXNA1, KCTD8, TTLL3, GTF3C5, TRIM41, PRELID1, H2AC6, PCOLCE2, MGAT1, XAGE1A, NARS2, MEI1, RNF103, DHX40, CDK5, APBA2, ROM1, FHIT, LCAT, C11orf71, PLCG2, JADE2, AGPAT2, CYRIA, CEP170B, C18orf21
